Gene lists read by software from the paper's tables and supplementary files (Rummagene). Names were converted to human gene symbols, whatever the organism studied; row order is not kept.

Genes (692): TECR NUP133 TRIP12 ATP1A1 AP2A1 RPS16 PARP1 RPL26 PALLD PABPC1 MTDH DDX21 HNRNPM PPIA ACTN1 MCM6 PSIP1 INF2 IGF2BP1 TRMT1L RPN2 MYEF2 PKP2 UNC13D TRAM1 SEC23IP CLTC ERCC3 ARHGAP1 RPS13 CKAP4 OXSR1 BUB3 SRP14 RAD21 FAF2 IPO4 ERCC2 SEC23A GBF1 CDK4 DBN1 SLC3A2 SLC25A13 NOL11 WDR3 SF3A1 CCT2 CEBPZ HACD3 CAPN2 LRRC59 FAU YARS1 DHX37 NCKAP1 DIMT1 RPA1 SCFD1 HNRNPA3 P4HA1 EIF2AK2 DHX36 NUP155 HDLBP PHF6 RPS5 SRSF1 IGF2BP2 LRRC40 LDHA STAT3 TAGLN2 CDC5L EEFSEC HSD17B4 TUBA1B EIF2B5 UTRN RIGI H1-10 TFRC RPL23 DIAPH3 RPL36A HDAC2 NCBP1 TJP2 HSPD1 DKC1 PSMD12 AP1G1 AP3B1 ADD3 PCBP1 CAD WDR75 HSP90AB1 RPL36 RPL15 RPL8 CCT8 NMT1 ASNS MBNL1 DUS3L ZW10 RTN3 VDAC1 UHRF1 TMPO VARS1 PRKDC SRSF9 IDI1 RPL35 SNRNP200 PSMD14 CS UBAP2L RPS4X FXR2 G6PD AHNAK PES1 LBR CWC22 MAP1S RPL11 SLC25A3 RPS25 SMCHD1 DNMT1 GNAI2 GTF3C3 YTHDF2 EEF2 RPL30 RPL7A G3BP1 MAP4 HEATR1 RPL10 MYO1C POLD1 HARS1 LARP1 TUBGCP2 RPL18A TCP1 SMARCA4 LMNB2 OSBP MTHFD1 RPS19 DDX50 RPL13 CSE1L ACTN4 LONP1 TBL3 EEF1A2 RARS1 CNOT1 MYO9B ACTR1A RPL9 PLOD2 PLEKHA5 CLUH AP2M1 TRAP1 KHDRBS1 HSPG2 WASHC4 MSH2 U2AF2 DCTN1 RPL21 MRE11 SART1 KRT18 IQGAP1 PWP2 STRAP ANXA11 API5 PNPLA6 SRRT SEC24C GTF2I CANX RPL10A EED AFG2A TUBB3 XPO1 CTPS1 NXF1 DNAJC10 RPS15A NOL6 IFI16 EIF3E TAF15 GTPBP4 DDB1 TOP1 CAND2 RBM39 TXNRD1 XPO5 TOP2A DNM2 KIF4A KCTD3 MYBBP1A DARS1 SPART SMARCA5 ZC3HAV1 THOC2 MMS19 SAMHD1 IPO9 STAT1 HNRNPF FANCI ZFR POLA1 CTNNB1 APOBEC3B FKBP8 CUL4B H1-3 EZR NARS1 UTP15 GNL3 TSLIG3A VAPA RFC5 BAZ1A FDPS USP7 XRN2 DYSF MCM2 DDX1 DNTTIP2 WDR36 RPL38 TRIM28 USP24 WDR77 TAGLN ESYT2 GMPPA EIF2S1 RBBP4 KIF23 HADHA ENO1 EIF2A MYH9 SART3 HNRNPA0 SRRM1 RPL6 UBE2M SLK SSRP1 IARS1 MRPL9 VAPB SRP68 MRPS22 ANXA7 EEF1D DDX39B SNRNP70 LMNB1 NCAPD3 H3-3B RPL34 RAB5C NOP58 BUD23 EXOC2 KRR1 SFPQ UBXN4 PSMD11 IQGAP3 TEFM RAN DHCR7 ANXA3 DNAAF5 AHSA1 CACYBP LRRC47 HNRNPH2 ELAVL1 SNX6 SRSF4 RPS14 NAT10 QKI SRPRA RNMT SGPL1 SMU1 FXR1 DPYSL2 PSMC1 HELLS SPTBN1 MYO1B ANLN YWHAZ CCND1 RPL22 SUPT16H DDX18 MEST XRCC6 PDHB PRDX4 SF3B3 FTSJ3 DDX42 ABCD3 DHX15 RPS27A HNRNPH3 COPZ1 RPS3 EIF3B PLS3 EZH2 ATP5F1C MKI67 RPS17 VPS18 ASCC3 ALDOA NOC2L WASHC5 NUP107 FEN1 U2SURP EIF3D NUP93 PRPF31 PFKP STAU1 HP1BP3 DDX27 RPL35A NRBP1 PTPN1 CAPN1 EIF5B KPNA2 SRPK1 RAD50 PRPF8 PSMD2 SMC3 EPPK1 KHSRP PSMC5 RPL31 CNN2 NCAPH ATP2A2 RPS3A LLGL1 DDX56 HYOU1 PRDX1 ALYREF SRSF2 RPS9 CIRBP PRC1 CAVIN1 OAS3 EIF3F NCAPG SNIP1 POP1 FKBP4 PSME4 DDX17 PHB2 RSL1D1 EEF1G HNRNPL FARSB PSMD13 CAP1 ILF3 JUP SUPT5H SEC24D PDLIM5 LSM14A SPTLC1 RPS8 RPS18 ZNF787 CCT7 P4HB STAG2 CSTF3 TUBB MRPL19 RPN1 AP1B1 PDS5A MYH14 TCERG1 DDX49 AP3D1 RBM3 LRPPRC NAP1L1 ILF2 RTRAF NUCLEOLIN CLPX LYAR MACROH2A1 TNPO1 IRF2BPL YTHDC1 SF3B1 NONO RRP7A MYH10 ACOT7 TRIM16 MVP TAF2 PRPF3 SERBP1 MICAL2 HK1 SIN3A GART TUBA1C SRPK2 TRIM25 PA2G4 PLOD1 SURF4 AGRN DSG1 SF3B2 NUP205 IGF2BP3 CCAR2 ATP6V1A NFKB2 THRAP3 RIC8A SUPT6H UMPS PDLIM7 NUFIP2 MAGED2 RPL18 ARL6IP5 EIF3I RBMX MCM5 PLEC POLR1A PRRC2C AP3M1 SRSF6 DDX6 KIF2A IMMT RTCB CTBP2 PSMC3 KIF5B RPS24 RB1 RPS11 RPL4 DDOST LRBA ANXA1 MOV10 EIF3G CORO1C RPS20 FMR1 PRPF4 EPRS1 RBM14 MCM4 LDHB AIMP1 RPS7 LMAN1 ARF4 DHX9 RANGAP1 SCD DOCK7 IGHMBP2 NPM1 RPS15 SMC4 RPL29 SRP9 AFDN SMARCB1 DNAJA1 U2AF1 SERPINH1 RPL32 HSPH1 UNC45A NPEPPS PTBP1 RUVBL1 ATP2B1 TRIP13 TUBB6 USP10 RACGAP1 UTP18 AP2A2 TSR1 H1-5 RPS6KA3 NCAPG2 HNRNPA1 DHX30 XRCC5 RPL12 COPA RPL5 IPO7 RPL27 PELP1 CCT4 PACS1 FASN FADS2 RCC2 LARS1 GLS G3BP2 HNRNPD PDCD11 PSMD1 RPS23 PUF60 AP1M1 NOP2 ABCF2 FUS PRP4K RRP12 SRSF7 CAND1 RPL19 SSB CCT6A COL18A1 ATXN10 CKAP5 PRKRA UPF1 RECQL RPS6 DDX46 ATP5PO RPL14 TBC1D4 CALR TARS1 EXOSC10 DNAJC13 LAS1L PPP2R1A DDX5 SRSF5 NCAPD2 H2AC12 DDX54 CCT3 RRBP1 HNRNPDL RRP9 CTNNA1 ZNF629 COPB2 PWP1 POLR1B VCP PSMD3 PRPF19 ACOT9 SNRPD1 GRSF1 CCN1 FLNC AARS1 CAPRIN1 CNBP TUBA4A ADAR CHD4 POLR2A PDIA6 TOE1 USP5 EHD1 RPL23A RPL17 SRSF3 DDX23 HNRNPH1 PRPF6 EPB41L2 PDS5B MEPCE HSPA1A CYFIP1 KPNB1 EIF3L GFPT1 ARHGAP17 NUP160 NUP98 SCYL1 DHX8 CSRP1 NSUN2 NIFK DYNC1H1 VDAC2 COPB1 SRSF11 OGA TUBGCP3 RACK1 DLST SAR1A PSMD6 YTHDF3 MTREX ABCF3 KARS1 MCM7 RPUSD2 KIF20A TLN1 RPL7 AQR YBX1 FBL MATN2 SYNCRIP POLR2B LMNA HNRNPAB UTP20 MRPL3 ABCF1 SND1 RPF2 GSDME DIAPH1 PAPSS2 MTA2 PAICS PFKL NOP56 SNRPD2 EIF2S2 XPOT SLC38A2 FLII
Column: FSB2-36-0-s001.xlsx-Identified_proteins-Supplementary_file_1_List_of_proteins_identified_in_CGG30x_RP-SMS_experiment
Caption: opposed to non‐specifically to the beads, i.e., were enriched more than 2‐fold (see File **S1**)  Dataset S1  Click here for additional data file

Genes (719): NCBP1 SSB XRCC6 WDR36 ASNS POLD1 PARP1 IGF2BP3 IPO9 VDAC1 ACTN1 ATXN10 CNN3 TUBB6 VDAC2 HSP90AB1 GPS1 TOP1 SMCHD1 GLS MACROH2A1 GFPT1 RPS8 CSRP1 MCM6 KRT2 STT3B SRRM2 DYSF ELAVL1 PHB2 COLGALT1 EPRS1 CUL4B PAICS ABCF2 EIF3F LMAN1 EIF2S1 USP7 POLR2B MYL6 MPHOSPH10 STAG2 RPL8 CCT6A ETF1 YARS1 POLR1B RPS6 RPS15 ANLN IGF2BP2 TOP2A NOP56 AP1B1 SMC4 RPS13 IFI16 STRN3 RPS7 EIF5B GNL2 THRAP3 SUPT5H RPL31 FDFT1 MTHFD1 FLNA PSMD14 DDX50 ACOT7 RTCB NCAPH PDS5A UNC45A EIF3I TCERG1 PPIA RPF2 NPM1 TRIM25 TCP1 NONO MAP4 TRIM28 AP2A1 KPNA6 CCAR1 SERBP1 GAPVD1 RPL23 MYO1C SEC23A UNC13D CCT4 H1-10 RAN SF3A1 KIF5B RIGI RBM3 PAPSS2 H1-3 AGRN PTDSS1 ARPC2 HARS1 RBM14 HP1BP3 ATP2B1 RPS23 LRRC59 RIC8A ATP2A2 PRC1 RPP30 AP1M1 FSCN1 LIN28A RPL13 SNRNP200 CAPZA1 DNAAF5 ABCF1 CEBPZ PDCD11 HSPH1 SLC25A5 PELP1 CS CTPS1 RB1 TMCO1 LDHA NFKB2 RPL4 PICALM H2AC12 TUBGCP2 RRP9 P4HA1 GTF3C3 SCFD1 PLEC SRSF1 AHCY ALDOA HNRNPD RPA1 THOC2 MYH10 DDX17 NUP205 ENO1 SNRPD1 DARS1 COPB1 NOC4L POP1 FAM120A SEC24C MRPL19 WDHD1 TUBB EIF2AK2 DUS3L KRT18 ACOT9 SNIP1 NUP133 DNAJC10 FTSJ3 MEPCE PSMD1 RPL38 LMNA DYNC1I2 RPL18A GART TARS1 U2AF2 ANXA6 GDI2 IGF2BP1 SCYL1 CLTC DHCR7 PSMC2 RPS25 SRSF3 STAU1 PFKP DNAJA1 DDX24 NIFK PRDX4 CARS1 RRM2 PRPF19 SRSF9 RPS24 U2SURP USP10 FANCI SLC25A1 MCM2 FBL TBC1D4 HNRNPF CAPRIN1 DIAPH1 SMARCA5 RPL32 EHD1 CHD4 KARS1 RPS14 FKBP4 PDLIM5 COPA MTREX CCND1 HNRNPA0 GSTP1 LARS1 ANXA11 RNMT EIF3D RPL23A NCAPG TLN1 RBM39 CCT3 RPL36A DDOST DHX36 FMR1 ARL1 ERCC3 FEN1 GTPBP4 DHX30 STAT1 GTF3C2 TFRC NOP16 CDC73 PITPNB ROCK2 CDC5L DHX8 HDLBP RPL15 AFDN XRN2 MSH2 EPPK1 RPL18 RPL37A RPL21 AHNAK SRP14 SNX2 CANX PRP4K CTNNB1 RPL7A DDX47 MVP MYH9 MRE11 RPS17 RPL9 SRPRA IMP4 PES1 AP3B1 RPUSD2 UPF3B PCBP1 ACTR2 RPL35 RACK1 ZFR PRPF31 NUP93 IARS1 RAD50 DCD DDX21 EHD4 RCC2 KPRP CAVIN1 ACTR1A EBNA1BP2 HSD17B12 PRKCSH YTHDF2 PSMD3 UTRN HSPA4 LARP1 CORO1C XRCC5 KNTC1 LDHB WDR77 RBM4 TNPO1 LRRC47 G3BP1 EIF3G IMPDH2 RPL11 HEATR1 DDX42 TRAP1 TRMT1L DYNC1H1 CSE1L BOP1 CCT2 HNRNPM PRMT5 PSMC4 INF2 DNAJC13 EEF1D MBNL1 MYO1B PSMC5 CPSF7 HSPG2 API5 TADA2B EEF1G PDHB LYAR NOL6 TRMT6 USP14 SPTBN1 RPS3 CKAP5 G3BP2 AURKB RECQL ZW10 CIRBP ATP1A1 RPS15A RPS3A MTDH COPB2 VARS1 TECR SRP68 RPN1 KHSRP DKC1 NOP58 IPO4 RPS12 KIF23 RPL6 PRKRA PRPF8 TAGLN2 DDX39B STRAP FADS2 HNRNPH3 DLAT NOL9 RPL7 LMNB2 PDLIM7 EIF3L CAND1 EIF3B TTLL12 ERCC2 DNMT1 SEC24D CYFIP1 TUBA4A RPS5 EPB41L2 RPN2 CNBP PSIP1 GNAI2 GTF2I ARF4 ATP6V1A ACTN4 SMC3 PFN1 GRSF1 YWHAZ TCAF1 RTRAF XPO1 ARHGAP17 FARSB NMT1 SCAF11 KTN1 AP2A2 PSMD2 SUPT16H HADHA SRPRB PTBP1 RARS1 DNM2 U2AF1 NUP107 MRPS30 HSD17B4 SERPINB12 CALR LPCAT2 IPO8 FLNC P4HB CNN2 PKP2 TBCD ILF2 OAT NXF1 MCM7 SFPQ CAP1 MON2 AP3D1 RPL12 SF3B1 RPS9 CAD UHRF1 NOC2L ELAC2 PPP2R1A PACSIN2 RRBP1 HNRNPH1 RPL26 EZH2 PAFAH1B1 KCTD3 CAPN1 DDX18 ATP1B1 FXR2 NCAPG2 RAD21 CYB5R3 DIAPH3 SRSF7 ANXA3 RPL35A KIF11 TUBB3 FXR1 NCAPD3 RPS18 RPS27A PFKL KPNB1 TRIP12 RPL17 DDX23 PLS3 TUBA1C MAP1B PARVA FAU KDM1A SON LMNB1 RANGAP1 ATP5F1C EIF2S2 GPD2 SF3B2 CTNNA1 HNRNPL YBX1 TCOF1 MYOF MAGED2 CCT8 MTA2 DHX9 RRP1B ACADVL DCTN1 RPS11 NSUN2 LBR EED ADAR STK10 PRKDC SART1 AP3M1 RNH1 IPO7 RPS20 SRSF5 PLOD2 DIMT1 DDX54 TBL3 NUCLEOLIN PIK3C2A SURF4 AARS1 RPL10A RSL1D1 RPL29 EZR TSLIG3B RBMX STAT3 NOL11 AIMP1 PRDX1 EXOSC10 MATN2 RPS16 SRSF2 SYNCRIP UMPS RFC4 PSMD13 NUP155 NOP2 MACF1 HDAC2 TYMS OAS3 DDX56 TUBA1B SART3 VAPA SF3B3 TRMT10C UTP4 RPL30 FUS LRBA PRPF6 HNRNPA3 DDB1 DSC1 KPNA2 HK1 XPOT TUBGCP3 MOV10 ATP5PO AP1G1 DBN1 USP5 PSMD11 PWP1 HYOU1 SERPINH1 HSPA2 SND1 MAP1S RPL5 GBF1 SSRP1 POGZ BUB3 G6PD RFC5 PPME1 RPL28 ATP13A1 NCAPD2 ZCCHC17 ZC3HAV1 DSG1 DLST DDX27 CCN1 VCP PRPF3 SNRPA ILF3 CTNNBL1 DHX15 MCM5 JUP ARG1 RPL10 HNRNPA1 EIF3E NARS1 DDX46 BUD23 LSM14A LONP1 GSTM3 FLII DPYSL2 YTHDF3 NAP1L1 LIMA1 EEFSEC TAGLN AAAS HNRNPH2 EIF2A H3-3B IQGAP1 CCAR2 ANXA1 DDX5 ARL6IP5 PHF6 ACTR3 COL18A1 TRIM16 AP2M1 CCT7 MRPS2 AZGP1 SLC25A3 SRRT TMPO DNM1L SRPK1 ABCE1 XPO5 SNX6 SMU1 CACYBP RRP12 RPL27 RPL19 RPS4X CDK4 UBAP2L PDIA6 PALLD SNRNP70 FDPS CKAP4 NAT10 PSME4 RUVBL1 SPART FAM111A CSTF3 EWSR1 PDS5B H1-5 TSLIG3A SRSF6 SNRPD2 TSR1 DPYSL3 HNRNPDL ATAD3A ABCD3 NUP160 MCM4 IQGAP3 POLR1A SIN3A TRIP13 PRPF4 PSMA6 GLG1 POLR2A UBE2M GEMIN5 KIF2A MKI67 LRPPRC CTCF ATL3 MYBBP1A PSMC1 PWP2 WDR3 ANXA7 RASA3 DDX1 SEC23IP DDX6 PUF60 SRP9 RPL36 HSPD1 FASN LTN1 MMS19 CNOT1 ZNF629 RPL22 RPL14 KHDRBS1 UPF1 EEF2 NOP14 RPS19 PA2G4 ALYREF HNRNPAB HSPA1A
Column: FSB2-36-0-s001.xlsx-Identified_proteins-Unnamed_4
Caption: opposed to non‐specifically to the beads, i.e., were enriched more than 2‐fold (see File **S1**)  Dataset S1  Click here for additional data file

Genes (738): RPL23A POLR2A LRPPRC ASCC3 PSMA7 SND1 MRPS34 INTS11 NARS1 SGPL1 LRBA CTNNB1 RPL30 SF3A1 DDX56 RRP9 XPO1 DCTN1 RAD50 PLOD2 RPS16 DDX54 AGRN RPL35A EPRS1 FBL EZR PA2G4 RRS1 TRIM28 RPS3 STAG1 KRT18 EWSR1 RPL23 HNRNPA1 SCFD1 CCT4 RSBN1L PPP2R1A USP39 EIF3G HNRNPA3 UTP6 RPS17 ANXA11 RPS6 SMCHD1 PSMC4 FMR1 GBF1 RRP7A MCM2 GTPBP4 ZNF787 HNRNPDL RPS19 NUP205 DHX9 H2AC12 SRSF1 SUPT16H SRSF6 OXSR1 WDHD1 LYAR LIN28A SMARCA4 RPL9 PRP4K ZFR MYBBP1A DUS3L DPYSL2 SLK YTHDF2 DDX20 WASHC4 RASA3 CYB5R3 RPL19 UFL1 ISYNA1 SCAF11 ILF2 ATL3 CTPS1 RPN2 PAK2 COPZ1 TRMT6 HP1BP3 ARF4 PSMD3 CALR GTF3C3 PRPF3 LMNB1 CAPRIN1 DDX21 KIF11 TSR1 DIAPH1 UGP2 NCAPG MOV10 H3-3B UHRF1 CDC5L MTREX SNRNP200 ARL1 SRSF3 RPS25 ACTN1 PCBP2 CHD4 CORO1C C1orf35 EIF3B VDAC1 MCM7 OAT AFDN MKI67 RUVBL1 ATP5PO XRN2 PTCD3 EEF1D AURKB GLG1 OSBP NUP188 HNRNPM CDC42BPB PCBP1 RCC2 POLD1 GMPS FKBP8 LRRC59 GART DDOST PAICS AP2M1 CAD SNX2 GLS IFI16 CCT7 POGZ BOP1 ASPH RPL13 NCAPD2 DHX8 OAS3 SRSF2 GLMN SRP14 RPL7 DHCR7 RRBP1 MYH9 RBMXL1 TAGLN RBM42 SRSF7 SRPK2 DEK CS STRAP IGF2BP2 WDR43 PARVA DNAJB11 DDX6 FASN EIF3E POLR1B HNRNPAB GNAI2 PSIP1 EIF2A IPO7 ABR TBL3 UTP20 VDAC2 RPS27A VCP DHX37 UTP4 BUB3 NUP98 FARP1 RPL10A LLGL1 ATP5F1C POLR2B RIF1 RPL7A PDIA6 FANCI FXR1 RPS13 PDS5A SRSF4 RPS18 TECR HSPH1 NUP107 BUD23 COPS7A KARS1 TEX10 HNRNPF ZC3HAV1 RPL17 KPNB1 SERBP1 MATN2 TUBGCP2 HNRNPA0 NOP56 NUSAP1 ANKZF1 DDX18 TAGLN2 PSMC2 COPB2 NOL9 IGF2BP1 KIF5B RBM39 CANX UBAP2L LSM14B GFPT1 TAF15 NAP1L1 PDHB RPS3A UTP18 ACOT9 DNMT1 ENO1 ANXA1 PRKAR2A UBA2 NAT10 MACROH2A1 UPF1 RBM15 GMPPA NXF1 COPB1 API5 PES1 RALY LRRC47 COLGALT1 CNBP SMARCC1 TRIP12 DDX1 CUL4B FAM120A MBNL1 RPS5 SRSF9 EHD1 ZCCHC17 CAP1 MCM5 MAP1S DGCR8 G6PD DNM1L SURF6 SMC3 NFKB2 CCAR2 P4HB AP1B1 USP10 MYOF TNPO3 TCF25 SURF4 AQR GRSF1 RPL27 SNX6 IPO9 RPL32 IPO11 RAD21 MRPL19 EXOC2 LMAN1 HNRNPD ZNF579 LDHB HSPA1A RPL11 SCYL1 TARS1 SEC24D WASHC5 SMC4 ILF3 THOC2 TLN1 MEPCE SEC23A HNRNPH2 NCKAP1 EEF1G EPB41L2 ERCC3 RPF2 NCAPG2 XPO7 SF3B1 FTSJ3 SLC25A3 ZCCHC4 UNC13D RPS14 RPS15 EEF2 DYNC1I2 FLII DHX15 DPYSL3 PALLD RPL29 SRRM2 ETF1 MAGED2 PURA RPL28 HSPD1 RTCB HK1 SRP54 SLC3A2 ITGB1 SRPRA RSL1D1 HNRNPH1 GTF3C5 EIF3L HADHA LMNB2 AP1M1 IGF2BP3 NOP58 MTDH DNAJA2 PRKDC TUBB2B RPS12 COL18A1 NOC3L SNIP1 DDX50 RPS4X FEN1 WDR3 SPTBN1 EIF3I DDX27 MVP IDH2 CCT3 LDHA RPN1 TRIM16 DNAJB6 VARS1 SYNCRIP U2AF1 YWHAZ RPL7L1 RBMX TRIM25 GEMIN5 TRAM1 CSRP1 SNRPD2 PHB2 FARSB SMARCA5 CHD3 RPS8 TUBA4A H1-5 DYNC1H1 NUP160 DDB1 CAPZB DNM2 FAU HDLBP P4HA1 ALDOA SFPQ OGA RAB3GAP2 STRN3 NOL6 PLS3 SUPT5H NNMT SNRPD1 CKAP5 FKBP4 KIF23 MTHFD1 DDX39B SON USP5 PRMT5 LAS1L RPL14 TRPT1 PRPF31 CMAS CCT8 LARS1 PHF6 KRT19 CSTF3 DIMT1 HSPA4L RPL26 FLNA RFC1 WDR36 NCAPD3 RPL15 KNTC1 HNRNPH3 FDPS PDLIM7 SART1 PRC1 NCAPH RPL38 RPA1 MYO1C BMS1 TIMM50 ATP2A2 DHX36 PUF60 TJP2 SNRPD3 RPL5 SRPK1 KTN1 IGHMBP2 ACSL3 ADD3 RPS9 PACS1 IARS1 POLR1C TUBB3 ACTN4 NUP133 PSMD11 ATP1A1 MPHOSPH10 SSB COPA GTPBP2 AP3B1 AP3D1 MTOR CAVIN1 ELAVL1 CSE1L LONP1 INF2 PSMD1 PABPC4 RRP1B CNN2 BAZ1A KRR1 TANC1 HSPA4 MRE11 AP2A1 PICALM GSTP1 NSUN5 RPL6 PSMC1 PDCD11 PTPN23 SRPRB FSCN1 ABCF2 KIF2A RPS7 PARP1 RPL21 SLC25A5 PLOD1 UMPS LMNA SART3 NOC2L STAU1 TUBB6 RTCA CCT2 YTHDF3 DDX42 RAN HDAC2 SF3B3 PLEC PAPSS2 CAPN2 CCDC86 DIAPH3 HACD3 MGST1 LGALS3BP PRDX3 NMT1 TOP2A EXOSC10 PWP2 ABCF1 CTNNA1 RPS20 RPS24 YARS1 TRIP13 FUS NUP155 G3BP2 HYOU1 RPS15A MTA2 RELA PRDX4 MAP4 STAT1 HSD17B4 PSME4 RPS6KA3 NUP210 TOP1 ERCC2 ATXN10 NONO HEATR1 CCND1 PFKP GNL3 RPL35 NUP93 MRPL40 LSM14A IMPDH2 RPL12 TNPO1 NOP14 EEFSEC EPPK1 GFRA1 THRAP3 IQGAP3 DARS1 MYH10 RPUSD2 EIF2AK2 DDX23 FXR2 EIF5B RARS1 SEC24C CCT6A TCP1 FAF1 DDX47 U2SURP PDS5B RRP1 SSRP1 RPL8 FLNC NOP10 DHX30 SIN3A PDLIM5 GTF2I HNRNPL KPNA2 ASNS FRG1 CLTC NSUN2 MCM6 STAT3 ATP13A1 RPS11 PFN1 EIF2S1 PKP2 MYEF2 RBM3 XRCC5 RPL18A RPL10 RBM14 TOE1 EIF3F ESYT2 DDX5 GTPBP1 CDC73 KHDRBS1 IQGAP1 MEST XPOT HUWE1 DNAJC13 PSMD2 RPL31 DNAJC10 DNAJA1 AARS1 RPL4 VAPA IPO4 XRCC6 RRP12 G3BP1 USP7 FAM111A PSMD13 NOL11 RNMT LIG1 RAB5C CTCF RANGAP1 AIMP1 CACYBP NPM1 NOP2 CKAP4 LARP1 ALYREF HSP90AB1 EIF3D DDX17 CAND1 TMPO LBR CTNNBL1 ANXA7 PFKL NUCLEOLIN VPS18 RPL18 DKC1 FADS2 AIFM1 BCLAF1 RECQL PSMA6 DHX38 MON2 BYSL CNOT1 CDK4 PRRC2C POP1 EIF2S2 XPO5 SAR1A RPL34 SRSF5 ANXA3 U2AF2 TUBA1C SNRNP70 FIZ1 SRP68 ACTR1A NIFK PRPF19 PRRC2A LARP7 LARP4B PRKRA AP1G1 PRPF6 PTBP1 EIF6 RBM28 HARS1 NCBP1 PSMD6 PRPF4 TFRC PSMD12 ATP6V1A SEC23IP PRPF8 MYL6 UTP15 WDR75 ZNF629 RACK1 MCM4 UTRN SERPINH1 AHNAK SRP9 RPL36A DNAAF5 RPS23 TUBGCP3 MSH2 CCN1 TRMT2A PSMC5
Column: FSB2-36-0-s001.xlsx-Identified_proteins-Unnamed_8
Caption: opposed to non‐specifically to the beads, i.e., were enriched more than 2‐fold (see File **S1**)  Dataset S1  Click here for additional data file

Genes (797): TMCO1 EIF4A1 GFRA1 PSMC4 XRCC5 SMARCA4 SH3GLB1 YWHAZ LMNB1 EIF3F UTRN SF3B2 ABR RPL36 DDX23 HDAC2 DDX20 BUD23 HNRNPL TECR TUBA1B FBL PEG10 AP3M1 RBM28 EIF3B RAN HNRNPF DDX42 XRN2 NPEPPS FAM120A CKAP5 HNRNPH2 PURA GFPT1 PUF60 RPL32 AP1G2 HNRNPAB ILF3 CCT4 PA2G4 PRPF8 NFKB2 TOE1 MYL6 FXR2 DHX8 PALLD RBM14 EIF3I MSMO1 PRPF31 CTNNB1 MRPS9 RB1 GBF1 NUP155 U2SURP CDC73 RPS13 TARS1 EEFSEC LDHA CTNNA1 GMPPA AARS1 IDH2 DDX5 TRIP13 PELP1 SUPT5H SNX2 SRPRA APEX1 MATN2 RPL28 XRCC6 ARF4 RPL6 RRM2 MKI67 NARS1 ANXA7 LGALS1 SRSF3 ENO1 THYN1 CTPS1 EIF2B5 GAPVD1 RBM25 FUS UTP20 COL1A1 RPS11 RPL7A CNBP POLD1 FLNC RTCA MTHFD1L PSIP1 RBMX NOC4L SLC3A2 DDX18 SEC24B LBR FSCN1 DLAT LTN1 PRPF4 DYSF EZR CUL4A SRRT HSPA1A RPS14 STRN3 RPN1 PSMD6 HK1 LRRC47 SYNCRIP RPS24 WDR77 MRE11 FHOD1 RPL23A KTN1 AIFM1 SRP9 SRPRB RPL11 OAT LETM1 RPL12 RNF20 NCBP1 XPO7 DCAF13 NUSAP1 CACYBP RER1 PSMD13 RSBN1L KIF5B HARS1 IPO9 NEFM HSPA4 CAVIN1 RAD21 FMR1 CCAR2 TUBA4A ACTN1 SKIC3 H1-10 RPL23 TLN1 SNRNP70 SF3B3 MAP4 SRRM2 SCFD1 DCTN1 TRIM16 CDK4 DDX52 SRP68 AFDN COPZ1 INF2 RPS15A SCAF11 CAND1 PDHB UTP18 PRMT5 NUP205 EIF2S1 LAS1L SNRPD1 CUL4B RPL8 ALDOA STT3B PLRG1 PSMD1 SEC24D NUP160 TSR1 IPO4 TAGLN2 MRPL9 RAB3GAP2 LYAR MCM7 TRIP12 VPS13A MAGED2 DMAP1 LMNA RPL19 PTCD3 SUPT16H TCOF1 CCT8 PLOD2 NONO P4HA1 VARS1 EEF1G GNB1 VPS35L VDAC1 NUP107 RRP12 SRSF1 MYO1B LIG1 SART3 SNX6 CDC5L CSE1L TRAM1 RUVBL1 RPL35 DHCR7 ABCD3 AHNAK RPUSD2 KPNA2 RACK1 ASNS TUBA1C DNAJA1 SSB RPL10A DDB1 PRRC2A CCAR1 ZFR CHD3 PSMD11 SPTLC1 PDCD11 ARL1 CCT2 DIAPH3 FASN TRMT2A DUS3L DDX6 PLEC TCERG1 POP1 SMPD4 DPYSL2 IGHMBP2 ILF2 MTA2 COPB1 FEN1 DDX39B NCAPD3 WASF2 TOP2A RACGAP1 ATP1A1 AP1B1 SPART RPL17 EXOC4 HNRNPA3 RPL7L1 TRIM25 PKP2 PRPF19 RPL31 CKAP4 ADD3 MYH10 IGF2BP1 ELAVL1 RRBP1 PAPSS2 HMMR USP5 TRMT6 TJP2 XPO4 SAR1A FTSJ3 AP2A1 UFL1 AP2M1 RPL18A RPL18 IQGAP1 PAICS DDX49 RPL13 SCYL1 TUBB6 MCM5 FARP1 NCAPD2 MYOF RPS4X P4HB AHSA1 ABCF1 IMP4 SNIP1 ATP2A2 GNL3 CCDC47 SERPINH1 YARS1 SURF6 CCT3 RTCB XPO1 UTP6 SRSF7 NXF1 PHB2 RPL29 TAGLN EED CANX TNPO1 EIF3E IARS1 PIK3C2A HADHA KIF23 SEC23A TSLIG3B MRPS5 ZNF579 ATP5F1C COPA POGZ TUBGCP3 UNC13D RBM4 RPL15 RPS6 YTHDF3 EWSR1 LDHB DDX27 NCAPG RRP1B DOCK11 WDR3 CIRBP IPO7 RPL4 GTF3C3 CHERP AHCY PABPC4 HSPG2 WDHD1 MYBBP1A SIN3A SLC25A3 EPB41L2 DYNC1H1 PLS3 UTP4 HUWE1 WASHC4 ANAPC1 AQR CAP1 NOL6 TCP1 AP3B1 LMAN1 POLR2B IPO8 CNOT1 MSH2 PSMA6 PRDX3 SGPL1 DDOST SPTBN1 H1-5 LARP4B PSME4 SFPQ POLR1G RRP9 MCM4 RPS5 CAPN1 SON OAS3 JUND RTF1 ATL3 AIMP1 FADS2 UBAP2L RPS6KA3 DIMT1 PRRC2C RBM4B NMT1 EIF3L RPL14 GART MYH9 PRP4K HYOU1 HNRNPD ATP13A1 FAU PRPF6 PTPN1 CTBP2 KIF11 CAPRIN1 FIZ1 OGT DNM2 TAF15 KIF20A UPF1 API5 RPN2 NIFK SEC24C KNTC1 BMS1 RAB5C CAPN2 NAP1L1 FAF1 DHX37 SLC25A13 DNAJC13 TCF25 SLC25A11 UBA2 USP24 APOBEC3B LIN28A PSMC2 RPS27A RPL5 RPS23 HSD17B4 KRT18 GMPS PSMD12 KCTD3 DKC1 SRSF2 ERCC3 POLR2A HP1BP3 SSRP1 STAT1 PSMC5 RPL38 LRBA ZC3HAV1 CTNNBL1 GTPBP1 MVP STAT3 ATXN2L DDX54 NSUN2 LARP1 RPL36A LPCAT2 RECQL USP7 KIF2C NUP133 PFKL WDR75 PNN SRSF9 MTHFD1 FAM111A ISYNA1 RPS3 LSM14A ANXA11 MTOR SLK KIF2A MBNL1 DNM1L PLOD1 NUP188 RPL21 RPL9 FANCI KRR1 DNAAF5 NUCLEOLIN CHD4 NCKAP1 XPOT MYEF2 HNRNPH1 RPL34 CTCF POLR2E VDAC2 PES1 PWP2 SMARCA5 BUB3 SMCHD1 SNRPD2 COPB2 EXOC1 TTLL12 THOC2 AP1M1 DYNC1I2 MRPL19 CS CCN1 CCT7 NUP210 RPS7 LLGL1 LLGL2 NCAPG2 UHRF1 USP39 FXR1 BTAF1 AP2A2 IMMT TRMT1L GSTP1 POLR1A HDLBP MACROH2A1 PFN1 GNL2 RFC1 PSMD2 NUP88 SRPK1 HELLS HNRNPA0 MRPS2 PARP1 HSPH1 LRRC59 TRIM28 PDLIM7 TOP1 ARHGAP17 RPL35A HSP90AB1 GLG1 STAU1 VCP MTDH PRC1 ACBD3 MED23 WASHC5 MOV10 RPS18 GTPBP4 IQGAP3 ATXN10 ACADVL DDX46 FKBP4 TXNRD1 ETF1 CMAS TMPO RCC2 SRSF4 ACOT9 PCBP1 CLTC ATP6V1A SRP14 PDS5B DHX38 HSPD1 ZNF787 DOCK7 SRSF5 RRP1 ANXA6 KHSRP U2AF2 PRKDC DHX9 RPS8 NOP58 SMARCA2 RAB10 RPS16 IGF2BP2 ACTN4 DPYSL3 RPS25 TUBB3 HEATR1 SMU1 EIF5B FARSB CYB5R3 PHF6 RAD50 SND1 G3BP1 EBNA1BP2 EPRS1 RTN3 SRSF6 RPS17 RPS15 ESYT2 PTBP1 DDX50 DHX36 CAD MCM6 CSRP1 LRPPRC GTF2I LONP1 NPM1 CORO1C G6PD PDLIM5 GLS STRAP EPPK1 SLIRP SMC3 TMEM165 PARVA FOCAD SART1 U2AF1 HADHB NAT10 YTHDF2 MTREX DHX30 AP1G1 AP3D1 LARP7 RALY NCAPH EIF2A IMPDH2 G3BP2 ZNF629 RPL30 RPP30 RANGAP1 RPS9 H3-3B ARL6IP5 ABCF2 DDX47 FRG1 ALYREF PDIA6 RPS19 IFI16 H2AC12 RPA1 VAPA RPS3A PSMC1 RPS20 RPL27 HACD3 RUVBL2 NUP98 PSMC3 TUBGCP2 KPNB1 ANXA3 IGF2BP3 TAF2 RPL7 PRKRA CCT6A RARS1 PSMD3 RASA3 SNRNP200 MAP1S SMC4 PAK2 ATP5PO PACS1 RPL10 SF3A1 SEC23IP CSTF1 COL18A1 RIC8A NOC2L EXOSC10 UTP15 MICAL2 HNRNPDL EIF3D PDS5A TFRC STRN MON2 PRKCSH PRPF3 TBL3 RPL26 DDX17 NOP56 CNN2 FKBP8 EHD1 NOP16 BCLAF1 DBN1 EEF2 DARS1 ANLN RNMT CTR9 MYO1C XPO5 PPIA SRPK2 EIF2S2 DDX21 LSM14B RSL1D1 LMNB2 CCND1 WDR36 EMC1 YBX1 EIF2AK2 DDX1 HNRNPM NHP2 HNRNPH3 DHX15 LARS1 SF3B1 XRN1 SRP54 NOP2 NUP93 LGALS3BP FBLL1 KARS1 HNRNPA1 MCM2 ERCC2 DNMT1 RBM39 STAG2 SPOUT1 PFKP FLII SUPT6H GTF3C5 ANXA1 ASCC3 USP10 SERBP1 SLC16A3 TCAF1 DDX56 GRSF1 SNRPD3 NOL11
Column: FSB2-36-0-s001.xlsx-Identified_proteins-Unnamed_12
Caption: opposed to non‐specifically to the beads, i.e., were enriched more than 2‐fold (see File **S1**)  Dataset S1  Click here for additional data file

Paper: PMC9828574 (part 1 of 2)
